Source: Rummagene, which extracts columns of genes from supplementary tables. Genes are given as human symbols even where the study used another organism, and not in the table's order.

Genes (50): ADA, CASP8, CCL11, CCL19, CCL2, CCL20, CCL23, CCL25, CCL4, CD244, CD40, CD5, CD6, CDCP1, CSF1, CST5, CX3CL1, CXCL1, CXCL10, CXCL11, CXCL5, CXCL6, CXCL8, CXCL9, DNER, FGF19, FGF21, HGF, IL10, IL10RB, IL12B, IL18, IL18R1, IL6, IL7, KITLG, LTA, MMP1, MMP10, OSM, S100A12, SIRT2, TGFA, TNFRSF11B, TNFRSF9, TNFSF10, TNFSF11, TNFSF12, TNFSF14, VEGFA
Column: jjac191_suppl_supplementary_material.docx-3-Cytokines
Caption: a published phenome-wide Mendelian randomisation of plasma proteosome13 and five genome-wide association studies [GWASs]14–18 [**Supplementary Table 1**]  Click here for additional data file

Paper: PMC10155748
